Paper: PMC12696314
Gene lists read by software from the paper's tables and supplementary files (Rummagene). Names were converted to human gene symbols, whatever the organism studied; row order is not kept.

Column: sj-xlsx-1-sci-10.1177_00368504251407179.xlsx-Table_S1-Unnamed_3
Genes (170): AARS1 ADAM8 ADARB1 AGAP1 AIFM3 AK4 AKR1C1 ALKAL2 ANTXR2 ARHGAP27 ASGR1 ATE1 BATF3 BAZ2B BTBD1 CBS CCN3 CCS CD177 CD6 CDH23 CERS4 CHPT1 CKAP2 CLEC4F CMPK1 CREB1 CTSF CYP2S1 CYP4F3 DCLRE1A DDIT3 DHRS1 DHRS9 DSE DUSP10 DUSP6 DYTN ECHDC3 EIF2B1 ENPP4 ERICH1 ETFA EVI2A EXOC3 EXTL3 FADS1 FAM13A FAM43A FBXL16 FBXO2 FGD4 FZD2 GATM GHRL GINM1 GNAS GNB1L GPR68 GSDMB H2AC6 HDAC7 HERC6 HK2 HLA-DOB HLA-G HOXB2 IL12RB1 INF2 INPPL1 ITGB2 KCTD11 KLRC2 LACTB LASP1NB LHPP LIPN LONP1 LRRFIP2 LYAR LYSMD4 MAN1A1 MAN1B1 MAP3K11 MARCHF1 MFN2 MRPS6 MTFP1 MTMR11 NCAM1 NCF4 NDUFAF5 NENF NOP53 NT5DC1 NUMB NUP43 NUTM2A ORMDL3 PATL2 PCED1B PCMT1 PDIA6 PGAP2 PGM2 PISD PLD2 PLSCR1 PLXDC2 PNPLA2 POLR2C PRDM15 PTGS2 RAB11FIP1 RAD54B RPAP3 RPL13 RPL14 RPL30 RPP25L RPS23 RRAGD SAMM50 SARS2 SCAMP2 SCP2 SERPINF2 SGPL1 SIDT2 SIRPB2 SLC22A15 SLC46A2 SMC6 SMG5 SMIM19 SPAG7 SPDYC STARD10 STK40 SUN2 TANK TFF3 TGM3 TMBIM1 TMEM79 TNFRSF10B TNFRSF8 TNPO3 TPD52 TPD52L2 TRIM10 TRNP1 TSKS TSSC4 TTLL12 UGT2B17 VAMP3 WSB1 XKR3 ZBTB47 ZC3H12C ZDHHC18 ZFP57 ZKSCAN4 ZNF28 ZNF415 ZNF607 ZNF613 ZNF696 ZSCAN16

Column: sj-xlsx-1-sci-10.1177_00368504251407179.xlsx-Table_S4-Unnamed_3
Genes (14): AK4 CCS CERS4 EVI2A HLA-G IL12RB1 LONP1 NT5DC1 SCAMP2 SLC46A2 SPAG7 TRIM10 ZC3H12C ZSCAN16

Column: sj-xlsx-1-sci-10.1177_00368504251407179.xlsx-Table_S5-Unnamed_3; sj-xlsx-1-sci-10.1177_00368504251407179.xlsx-Table_S6-Unnamed_3
Genes (175): AARS1 ADAM8 ADARB1 AGAP1 AIFM3 AK4 AKR1C1 ALKAL2 ANTXR2 ARHGAP27 ASGR1 ATE1 BATF3 BAZ2B BTBD1 CBS CCN3 CCS CD177 CD6 CDH23 CERS4 CHPT1 CKAP2 CLEC4F CMPK1 CREB1 CTSF CYP2S1 CYP4F3 DCLRE1A DDIT3 DHRS1 DHRS9 DSE DUSP10 DUSP6 DYTN EBF1 ECHDC3 EIF2B1 ENPP4 ERICH1 ETFA EVI2A EXOC3 EXTL3 FADS1 FAM13A FAM43A FBXL16 FBXO2 FGD4 FZD2 GATM GHRL GINM1 GNAS GNB1L GPR68 GSDMB H2AC6 HDAC7 HERC6 HK2 HLA-DOB HLA-G HOXB2 IL12RB1 INF2 INPPL1 ISL2 ITGB2 KCTD11 KLRC2 LACTB LASP1NB LHPP LIPN LONP1 LRRFIP2 LYAR LYSMD4 MAN1A1 MAN1B1 MAP3K11 MARCHF1 MFN2 MRPS6 MTFP1 MTMR11 MTX1 NCAM1 NCF4 NDUFAF5 NENF NOP53 NT5DC1 NUMB NUP43 NUTM2A ORMDL3 PATL2 PCED1B PCMT1 PDIA6 PGAP2 PGM2 PISD PLD2 PLSCR1 PLXDC2 PNPLA2 POLR2C PRDM15 PTGS2 RAB11FIP1 RAD54B RPAP3 RPL13 RPL14 RPL30 RPP25L RPS23 RRAGD SAMM50 SARS2 SCAMP2 SCP2 SERPINF2 SGPL1 SIDT2 SIRPB2 SLC22A15 SLC46A2 SMC6 SMG5 SMIM19 SPAG7 SPDYC STARD10 STAT6 STK40 SUN2 SWAP70 TANK TFF3 TGM3 TMBIM1 TMEM79 TNFRSF10B TNFRSF8 TNPO3 TPD52 TPD52L2 TRIM10 TRNP1 TSKS TSSC4 TTLL12 UGT2B17 VAMP3 WSB1 XKR3 ZBTB47 ZC3H12C ZDHHC18 ZFP57 ZKSCAN4 ZNF28 ZNF415 ZNF607 ZNF613 ZNF696 ZSCAN16
